Paper: PMC7062290
Gene lists read by software from the paper's tables and supplementary files (Rummagene). Names were converted to human gene symbols, whatever the organism studied; row order is not kept.

Column: v1.xml-Table_II-Symbol
Genes (90): OLFM1, TCF4, RHOQ, SYNPO2, FOXO1, PDE1A, FLNA, MPZL2, GRIK5, ADAMTS9, ST6GALNAC3, THY1, NEXN, DDR1, FADS1, ADCY3, PAPPA, LAMC1, THSD7A, PLN, TIMP3, DCN, TPM1, DNAJC18, SULF1, COL4A2, ID2, HLA-C, COL5A1, CALD1, EFEMP2, IGL, MSRB3, MBNL2, LHFPL6, EIF5A2, MYOCD, APOE, SYT11, SEPTIN11, VCAN, PTPRG, TFPI, ZNRF1, BGN, FCRL5, BNC2, FERMT2, FYN, EVA1B, COL6A2, BMP1, GLIPR1, LRP10, LAMA2, MGP, PLXND1, GPC6, MCAM, SRPX, MT1M, COL5A2, SIGLEC1, FN1, VGLL3, ESR1, ACTN1, DPYSL3, CYYR1, NR2F2, SPOCD1, ICAM2, MEF2C, PBRM1, PXDN, ADAMTS2, TACC2, IGFBP4, PCSK5, THBS1, METRN, CCDC50, RHOJ, ANGPTL2, COL3A1, PECAM1, NAP1L1, TAGLN, BIN1, ECSCR

Column: v1.xml-Table_IV-Symbol
Genes (32): MMP3, TIMP2, SELP, SGCE, VTN, LAMC1, CCN2, THBS1, ITGB3, ANOS1, CTNND2, COL6A2, LAMB1, SELE, CDH1, TGFB1, COL5A1, ADAMTS1, ITGA5, COL8A1, VCAM1, ADAMTS8, LAMA2, TIMP1, COL4A2, ITGB1, COL6A1, FN1, SPARC, COL15A1, MYOCD, VCAN
